Paper: PMC4302094
Gene lists read by software from the paper's tables and supplementary files (Rummagene). Names were converted to human gene symbols, whatever the organism studied; row order is not kept.

Column: 12864_2014_6850_MOESM7_ESM.xls-Additionalfile2_txt-TF
Caption: for which ChIP and/or expression data was available from the ENCODE project. Of these, 46**7**  Additional file 7: Table S4: p63 Cooperating TFs Dataset. The 467 TFs enriched by either ChIP-Seq analysis or motif analysis (P value <0.01) are divided into 4 groups - Group A: 13 TFs that are a) expressed in keratinocytes (RPKM >2), b) their in-vivo binding profiles are enriched (P value <0.01 & overlap >5%), c) motifs are enriched at p63 targets (P value <0.01 & overlap >5%) and co-occurs with p63 motif (P value <0.01). Group B (Incomplete Analysis): 11 TFs for which DNA binding motifs are unknown, Group C (Incomplete Analysis): 39 TFs for which there is no ChIP-Seq data and Group Rejected: 404 TFs rejected because a) they are not expressed in keratinocytes (RPKM <2) or b) they are not enriched by ChIP-Seq or motif analysis (P value >0.01 or overlap <5%). In the table, columns A-C mention TF name, -logPvalue of enrichment and % overlap of the in-vivo binding profile of the TF with p63 binding sites. Column D is the expression of the factor in keratinocytes. Columns E-F contain -logPvalue of enrichment and % overlap of the TF motif with p63 bound sites. Column G is the -logPvalue of enrichment of the co-occurrence of TF motif with p63 motif (i.e. within 100 bp). The motif name is in column H. Any missing data is represented by -1. The TFs are arranged in descending order by an average percentage rank calculated across columns B-G for each of the 4 groups. (XLS 108 KB)
Genes (419): ABL1, AIRE, ALX1, ALX3, ALX4, ARID3A, ARID5A, ARID5B, ARNT, ARX, ASCL1, ASCL2, ATF2, ATF6, ATOH1, BACH1, BACH2, BARHL1, BARHL2, BARX1, BARX2, BCL6, BDP1, BNC1, BRCA1, BRF1, BSX, CABLES1, CCDC6, CDKN2A, CDX1, CDX2, CEBPA, CEBPB, CEBPD, CHD1, CHDH, CREB1, CRP, CRX, CTCF, CUX1, DBP, DDIT3, DLX1, DLX2, DLX3, DLX4, DLX5, DMBX1, DMRTA1, E4F1, ELF1, ELF2, ELF3, ELF4, ELF5, ELK1, ELK3, ELK4, EMX2, EN1, EN2, EOMES, EP300, EREG, ERG, ESRRA, ESRRB, ESX1, ETS1, ETS2, ETV1, ETV3, ETV4, ETV5, ETV6, EVX1, EVX2, FOSL1, FOSL2, FOXA2, FOXD3, FOXF2, FOXH1, FOXI1, FOXJ1, FOXJ3, FOXK1, FOXK2, FOXL1, FOXO3, FOXP1, FOXQ1, GABPA, GATA1, GATA2, GATA3, GATA4, GATA5, GATA6, GBX1, GBX2, GC, GCM1, GEMIN2, GFI1, GFI1B, GRHL1, GRHL2, GRHL3, GSC, GSX1, GSX2, GTF3C4, HAS1, HBP1, HCFC1, HERPUD1, HES1, HHEX, HIC1, HIVEP1, HLF, HLTF, HMGA1, HMX1, HMX2, HMX3, HNF1A, HNF1B, HNF4A, HOXA1, HOXA10, HOXA11, HOXA13, HOXA2, HOXA3, HOXA4, HOXA5, HOXA6, HOXA9, HOXB13, HOXB3, HOXB4, HOXB5, HOXB6, HOXB7, HOXB8, HOXB9, HOXC10, HOXC11, HOXC13, HOXC4, HOXC5, HOXC6, HOXC8, HOXC9, HOXD1, HOXD10, HOXD11, HOXD13, HOXD3, HOXD8, HPS6, HSF1, HSF2, HSPA4L, IKZF1, INSM1, IRF1, IRF2, IRF3, IRF4, IRF6, IRF7, IRF9, IRX2, IRX3, IRX4, IRX5, IRX6, ISL1, ISL2, ISX, JARID2, JDP2, JUND, KAT2A, KCNIP3, KCNN4, KDM5B, KEAP1, KLF1, KLF13, KLF15, KLF4, KLF6, LBX2, LEF1, LHX1, LHX2, LHX3, LHX4, LHX5, LHX6, LHX8, LHX9, LMX1A, LMX1B, LTF, MAF, MAFA, MAFB, MAFF, MAFK, MAX, MAZ, MECOM, MEF2A, MEIS1, MEIS2, MEIS3, MEOX1, MESP1, MITD1, MNX1, MSX1, MSX2, MXI1, MYB, MYBL1, MYC, MYF5, MYF6, MYOD1, MYOG, MYT1, MYT1L, MZF1, NANOG, NEUROD1, NEUROG1, NF1, NFAT5, NFE2L1, NFIL3, NFYA, NFYB, NKX3-2, NME4, NOBOX, NPRL3, NR2C2, NR2F1, NR5A2, NRF1, NRL, ONECUT1, ONECUT2, OR5I1, OSR1, OTP, OTX1, OTX2, OVOL1, PAX2, PAX3, PAX4, PAX5, PAX6, PAX8, PAX9, PDX1, PHOX2A, PHOX2B, PITX2, PITX3, PKNOX1, PKNOX2, PLAG1, PLXNA2, POLE, POLR3A, POU1F1, POU2F3, POU3F2, POU3F3, POU3F4, POU4F1, POU6F1, PPARG, PRDM1, PRDM14, PRDM16, PREB, PROP1, PRRX1, PRRX2, PSMC5, PTF1A, PURA, RAD1, RAX, RBPJ, RCOR1, RFX4, RFX5, RFX7, RORA, RUNX1, RUNX2, RUNX3, RXRA, SALL1, SALL2, SATB1, SCAP, SCX, SF1, SHOX2, SIX1, SIX3, SIX4, SLC7A1, SMAD3, SMAD4, SMARCB1, SMARCC1, SMARCC2, SMC3, SOAT1, SOX11, SOX12, SOX13, SOX15, SOX2, SOX3, SOX30, SOX4, SOX5, SOX6, SOX7, SOX9, SP4, SPDEF, SPI1, SPIB, SPIC, SPTLC2, SPZ1, SREBF2, SRF, SRY, STAT1, STAT2, STAT3, STAT5A, STAT5B, STAT6, TAF1A, TBL1XR1, TBX20, TBX5, TBX6, TCF12, TCF15, TCF3, TCF7, TCF7L1, TCF7L2, TEAD4, TEF, TFAP2A, TFAP2B, TFAP2C, TFAP2E, TFCP2, TFCP2L1, TGIF1, TGIF2, THAP1, TLX1, TLX2, TP53, TTF1, TWIST2, UNCX, USF2, USP7, VAX1, VAX2, VBP1, VSX1, WRNIP1, YBX1, YY1, YY2, ZBTB16, ZBTB17, ZBTB33, ZBTB7B, ZEB1, ZFHX3, ZFX, ZIC1, ZIC2, ZIC3, ZNF143, ZNF148, ZNF217, ZNF239, ZNF263, ZNF300, ZNF35, ZNF354C, ZNF384, ZNF410, ZNF513
